Gene lists read by software from the paper's tables and supplementary files (Rummagene). Names were converted to human gene symbols, whatever the organism studied; row order is not kept.

Genes (8): AIM2 BCL2 DLG4 HMOX1 IL6 NLRP1 NLRP3 TRPC6
Column: 12993_2025_290_MOESM1_ESM.docx-0-Primary_Antibodies

Paper: PMC12285014
